Source: Rummagene, which extracts columns of genes from supplementary tables. Genes are given as human symbols even where the study used another organism, and not in the table's order.

Genes (20): GNRHR, LRCH2, TGFBR2, TUBB2B, B2M, SDHA, ADORA2B, GAPDH, PPIA, IGF1R, SLC17A5, DARS2, GLUL, FA2H, AKT3, PGR, FABP6, TBP, PGK1, ACTB
Column: main.nxml--Symbol_gene_ID
Caption: F5 granulosa DEGs identified 393 potential regulators of the observed differential gene expression results (**Table 6**)  Upstream analysis of F5 granulosa differentially expressed genes outside and during the preovulatory hormonal surgeRND3LARP1COPS5MAP2K4ESR1MMS19DDX5APBB1RICTORNCOA6F2MKNKKLF9mir-19Prl3d1ERGRBFOX2MLXIPLEDN1HBA1/HBA2

Genes (16): RICTOR, NCOA6, KLF9, DDX5, LARP1, RBFOX2, RND3, APBB1, MLXIPL, COPS5, MMS19, ERG, EDN1, ESR1, MAP2K4, F2
Column: main.nxml--Regulator

Paper: PMC10006860
